Paper: PMC6626418
Source: Rummagene, which extracts columns of genes from supplementary tables. Genes are given as human symbols even where the study used another organism, and not in the table's order.

Column: 12885_2019_5851_MOESM1_ESM.doc-0-Transcripts_Used_for_t-SNE_Profiling
Caption: Transcripts for 8 of the **1**  Table S1. Component Transcripts and NCBI Gene ID Numbers Used for t-SNE Profiling in Each of Twelve Cancer-Related Pathways. Note that, although there are a total of 221 transcripts listed, 9 of those in the Purine and Pyrimidine Biosynthesis Pathways (depicted in bold) are common. Thus, a total of 212 unique transcripts were used for generating t-SNE profiles. Table S2. Abbreviations for and Number of Cancers in Each of the TCGA Groups and Those for Which Survival Data is Unavailable. Table S3. t-SNE clustering parameters. For “Diagonal” covariance matrices only the diagonal entries were non-zero, and the principle axes of the fitted Gaussians were parallel to the X,Y, and Z axes. For “Full” covariance matrices any entry could be nonzero and the principle axes of the fitted Gaussians could be oriented in any direction. Shared Covariance: in cases where this is “TRUE” each fitted Gaussian had the same covariance matrix. Where this was “FALSE” every fitted Gaussian had a unique covariance matrix. Perturb Input: where this is “TRUE” the t-SNE data were randomly perturbed by a maximum of 5% of the radius of the sphere enclosing them prior to clustering. Perturb Output: Where this is “TRUE”, the t-SNE scatter-plots displayed in the figures have the afore-mentioned perturbation applied. Figure S1. Additional t-SNE profiles for select tumor types, excluding those shown in Fig. 1, demonstrating Cell Cycle Pathway transcript clustering. Figure S2. Additional t-SNE profiles for select tumor types, excluding those shown in Fig. 1, demonstrating Wnt Pathway transcript clustering. Figure S3. Additional t-SNE profiles for select tumor types, excluding those shown in Fig. 1, demonstrating Notch Pathway transcript clustering. Figure S4. Additional t-SNE profiles for select tumor types, excluding those shown in Fig. 1, demonstrating PI3K Pathway transcript clustering. Figure S5. Additional t-SNE profiles for select tumor types, excluding those shown in Fig. 1, demonstrating Purine Biosynthesis Pathway transcript clust. Figure S6. Additional t-SNE profiles for select tumor types, excluding those shown in Fig. 1, demonstrating Pyrimidine Biosynthesis Pathway transcript clustering. Figure S7. Additional t-SNE profiles for select tumor types, excluding those shown in Fig. 1, demonstrating TP53 Pathway transcript cluste. Figure S8. Additional t-SNE profiles for select tumor types, excluding those shown in Fig. 1, demonstrating TGF-β Pathway transcript clustering. Figure S9. Additional t-SNE profiles for select tumor types, excluding those shown in Fig. 1, demonstrating Hippo Pathway transcript clustering. Figure S10. Additional t-SNE profiles for select tumor types, excluding those shown in Fig. 1, demonstrating Myc Pathway transcript clustering. Figure S11. Additional t-SNE profiles for select tumor types, excluding those shown in Fig. 1, demonstrating TCA Cycle transcript clustering. Figure S12. Additional t-SNE profiles for select t [...]
Genes (210): FAT4, MDM2, LATS1, MDH2, MXI1, NME5, HES5, PPP2R1A, STK3, CMPK2, ACVR1B, INPP4B, AK5, MNT, CDKN1A, ATM, STK4, FBXW7, TAOK2, MDH1B, PIK3CA, GUK1, GMPS, DTYMK, CDK4, NME1, FH, TLE4, AKT2, TYMS, TSC2, AXIN1, NOTCH1, CHEK2, FAT3, EP300, NME2, CTPS1, JAG2, GSK3B, HES4, MLXIPL, HDAC1, MYCL, ACVR2A, PAICS, HES2, TLE3, H6PD, MAX, PIK3R3, MYCN, TKT, KDM5A, MLX, IDH1, STK11, TSC1, IDH3G, ENPP1, CSNK1E, MXD4, SUCLG1, SPEN, CSNK1D, CRB2, NCOR1, TP53, SMAD2, TGFBR2, FAT2, CMPK1, MYC, MOB1B, ADSS1, AK1, NME6, CUL1, AKT3, PPAT, LATS2, MOB1A, PIK3R2, CS, HES3, MDH1, NF2, SMAD3, ENPP3, CDKN2A, YAP1, TLE2, TAOK3, MXD1, SUCLA2, TLE1, AKT1, AK3, PSEN2, ACO2, CRB1, MGA, ARRDC1, MAML3, TCF7L2, CDK2, CTPS2, DKK4, APC, TAOK1, NTPCR, RRM1, CNTN6, AK2, IDH3B, CTNNB1, DKK1, TALDO1, NOTCH4, RPIA, NME3, SFRP5, RNF43, FAT1, TEAD2, G6PD, SFRP4, HEYL, CDKN2C, PGLS, TCF7, SDHC, MLXIP, DKK3, CDKN1B, HEY1, WWC1, SMAD4, NCOR2, SAV1, SDHA, RICTOR, PIK3CB, TGFBR1, LRP5, KAT2B, CCNE1, WWTR1, SUCLG2, CCND2, UMPS, IDH2, ACO1, GART, NME4, CAD, DNER, MXD3, ITPA, ATIC, RPEL1, SFRP2, PFAS, RB1, SFRP1, AK4, MDM4, PTEN, ZNRF3, TKTL1, CCND1, OGDHL, AK7, HES1, WIF1, CRB3, DCHS1, AMER1, RPTOR, NOTCH2, IDH3A, CREBBP, RHEB, SDHB, PIK3R1, E2F1, E2F3, DCHS2, CDKN2B, TKTL2, DUT, ADSS2, PGD, DKK2, PTPN14, THBS2, CDK6, NOTCH3, MTOR, SDHD, CCND3, OGDH, TCF7L1, AXIN2, RPS6KA3, ADSL, NME7, RRM2, HEY2, RPE
